Paper: PMC11086707
Gene lists read by software from the paper's tables and supplementary files (Rummagene). Names were converted to human gene symbols, whatever the organism studied; row order is not kept.

Column: iovs-65-5-14.nxml-Table_1-Molecular_Marker
Genes (5): PTPRC, ACE2, IL6, NRP1, CD34
